Paper: PMC9974101
Source: Rummagene, which extracts columns of genes from supplementary tables. Genes are given as human symbols even where the study used another organism, and not in the table's order.

Column: jci-133-164486-s080.xlsx-TAL-Thick_ascending_limb_cells_TAL_8789
Caption: Supplemental table 2
Genes (1505): A2M, ABCA4, ABCB1, ABHD11, ABHD5, ABI3, ABTB1, ACACA, ACAD11, ACADSB, ACAT1, ACAT2, ACBD5, ACHE, ACOT11, ACSF2, ACSL6, ACSS1, ACTA2, ACTN1, ACVRL1, ADGRB1, ADGRE5, ADGRF1, ADGRF3, ADGRF4, ADGRL1, ADGRL3, ADGRL4, ADHFE1, ADIRF, AFAP1L2, AFMID, AGFG2, AGPAT2, AGPAT5, AHI1, AIF1L, AKAP1, AKAP12, AKR1B1, AKR1C1, AKR1C2, AKR1C3, ALCAM, ALDH1A1, ALDH1A3, ALDH1L1, ALDH2, ALDH6A1, ALDOB, ALKBH7, AMFR, AMPD2, AMPH, AMT, ANAPC11, ANGPT2, ANGPTL1, ANGPTL4, ANGPTL6, ANK2, ANKRD13D, ANKRD36B, ANXA1, ANXA2, ANXA5, ANXA7, AOX1, AP1S2, APLP2, APMAP, APOE, AQP1, ARAP1, ARG2, ARHGAP18, ARHGAP24, ARHGAP31, ARHGEF37, ARID5A, ARID5B, ARK2C, ARL15, ARL4A, ARMC10, ARPC1A, ARPC1B, ARPP21, ARRB1, ARSA, ASAP3, ASIC2, ASPHD2, ASS1, ATAD3C, ATOH8, ATP1A1, ATP1B1, ATP1B3, ATP2A3, ATP2B3, ATP5F1A, ATP5F1B, ATP5F1C, ATP5F1D, ATP5F1E, ATP5IF1, ATP5MC1, ATP5MC2, ATP5MC3, ATP5ME, ATP5MF, ATP5MG, ATP5MJ, ATP5MK, ATP5PB, ATP5PD, ATP5PF, ATP5PO, ATP8B2, ATP9A, AVEN, B2M, B3GNT3, B4GALNT2, B4GALNT3, B4GALT6, BAZ1A, BBLN, BCAS1, BCAS4, BCAT1, BCAT2, BCL11B, BCL2, BCL6, BDH1, BDKRB2, BEX2, BHLHE40, BKGD, BMAL2, BMP4, BNIP3L, BOC, BOLA2, BOLA3, BPHL, BRD10, BSG, BSND, C12orf75, C15orf61, C19orf12, C1QBP, C1QTNF7, C2CD2L, CA12, CA2, CA5B, CA8, CAB39L, CABP1, CACNA1C, CADM1, CADPS2, CALCA, CALCB, CALCRL, CALD1, CALM1, CALM2, CALR, CAMSAP3, CAPN14, CAPS, CAPZA2, CARD6, CARHSP1, CAT, CAV1, CAVIN1, CBR1, CCDC3, CCDC69, CCDC71L, CCL2, CCM2L, CCN1, CCN3, CCND1, CCND3, CCNP, CCNY, CCPG1, CD34, CD53, CD81, CD82, CD83, CDC25B, CDC42BPA, CDC42EP2, CDC42EP3, CDCA7L, CDH4, CDHR2, CDIP1, CDK14, CDK2AP1, CDK5RAP2, CDO1, CDYL2, CEBPD, CELF6, CENPW, CEP104, CEP170, CFAP70, CFAP73, CH25H, CHCHD10, CHCHD5, CHD2, CHDH, CHGB, CHID1, CHLSN, CHPF2, CHPT1, CHST1, CHST15, CHST6, CIRBP, CITED2, CKAP2, CKB, CKM, CKMT2, CKS2, CLCN4, CLCN5, CLCN7, CLCNKA, CLCNKB, CLDN1, CLDN10, CLDN14, CLDN5, CLDND2, CLIC1, CLIC4, CLINT1, CLIP2, CLK1, CLSTN1, CLSTN2, CLTC, CMBL, CMC1, CNN3, CNNM1, CNPPD1, CNTN1, COASY, COBLL1, COL12A1, COL4A4, COL9A2, COMMD6, COMMD9, COMT, COQ8A, COTL1, COX4I1, COX5A, COX5B, COX6A1, COX6B1, COX6C, COX7A2, COX7B, COX7C, COX8A, COXFA4, COXFA4L2, CPA1, CPE, CPM, CPNE2, CPT1A, CPVL, CRACR2B, CREB3L2, CRIPTO, CRISP2, CRMP1, CRTAC1, CRYAB, CRYBB2, CSRP2, CST3, CST5, CTAG2, CTDSPL, CTSC, CTSH, CTSO, CUL9, CUTA, CX3CL1, CXADR, CXCL12, CXCL14, CYB5A, CYBC1, CYFIP2, CYP1A1, CYP2S1, CYS1, CYYR1, DBF4, DBT, DCAF12L1, DCP2, DCXR, DDIT4L, DDX3X, DDX3Y, DECR1, DEFB1, DENND11, DENND1B, DENND2B, DENND5B, DEPP1, DGLUCY, DHCR24, DHCR7, DHFR, DIPK1B, DIPK2B, DLC1, DLG4, DMAC1, DMGDH, DNAH17, DNAJC10, DNAJC19, DNAJC4, DNASE1, DNER, DOCK1, DOK1, DOK7, DOP1B, DPP10, DPP3, DPYSL2, DSC2, DST, DTX1, DUSP1, DUSP3, DUSP6, DUSP9, DVL3, DYNC2H1, E2F3, EBP, ECEL1, ECH1, ECI1, ECI2, ECSCR, EDARADD, EDF1, EDIL3, EFNB2, EFS, EGF, EGFL6, EGFR, EGR1, EHD2, EHF, EIF1, EIF1AY, EIF1B, EIF2AK4, EIF3K, EIF4B, EIF4G3, EIF5, ELF5, ELK3, ELOB, ELP5, EMCN, EMP2, ENDOG, ENTPD1, ENTPD8, EPCIP, EPDR1, EPHA2, EPHX1, EPHX2, EPS8L1, EPS8L2, EQTN, ERBB4, ERC2, ERG, ERICH1, ERMP1, ERO1B, ERVMER34-1, ESYT2, ETF1, ETFB, ETS1, ETS2, EXPH5, EZH2, F11, F2R, F8A3, FABP3, FAHD2B, FAM107A, FAM110A, FAM131C, FAM151B, FAM162A, FAM167B, FAM241A, FAM43B, FAR2, FAT1, FAT3, FAU, FBLIM1, FBLN2, FBLN7, FBN2, FBRSL1, FBXL16, FBXO2, FBXO21, FCGBP, FCHO2, FECH, FERMT2, FEZ1, FGD5, FGF12, FGF18, FGF2, FGF9, FHIT, FHL2, FHL3, FHOD3, FJX1, FKBP5, FLT1, FMC1, FMN1, FNDC3B, FOLH1, FOLR1, FOLR3, FOSB, FOXA2, FOXA3, FOXD4, FOXK2, FOXO3, FREM1, FRMD4A, FRY, FRZB, FST, FTH1, FTL, FUCA1, FURIN, FUS, FXYD2, FXYD4, FXYD5, FZD2, FZD9, GABRE, GADL1, GAL, GAL3ST1, GAL3ST3, GALK1, GALNT14, GALNT16, GALNT3, GALNT6, GAPDH, GAS6, GAS7, GATM, GBP2, GCGR, GDF11, GDF15, GDF3, GGH, GIGYF2, GIMAP1, GIMAP4, GIMAP5, GIMAP7, GIPR, GJA4, GLP2R, GLRX, GLRX5, GLS, GLTP, GLYATL1, GMDS, GMFG, GMPR, GNPNAT1, GNS, GOLGA8B, GOT1, GP2, GPC3, GPER1, GPR157, GPR4, GPR68, GPR83, GPSM2, GPT, GPX4, GRAMD1C, GRAMD2B, GRAP, GRB14, GRIN3B, GRINA, GRIP1, GRM1, GRN, GSE1, GSN, GSPT1, GSTA1, GSTK1, GSTM3, GSTP1, GTF2H2, GUCY1A1, GYS1, H1-2, H2AC6, H3-3B, HACD3, HAGH, HCN4, HDDC2, HDIP1, HDLBP, HEG1, HEMK1, HERPUD1, HES1, HES4, HIF1A, HIGD1B, HINT2, HIVEP2, HK2, HLA-A, HLA-DPA1, HLA-DPB1, HMGCS2, HMGN2, HOMER1, HOMER3, HOPX, HOXA9, HOXB5, HPN, HPRT1, HPS1, HPS4, HRAS, HRC, HRG, HS6ST1, HSD17B10, HSF2, HSP90B1, HSPA5, HSPA8, HSPB1, HSPB3, HSPB7, HSPD1, HSPE1, HSPG2, HTRA1, ID1, ID2, ID3, ID4, IER5L, IFI16, IFI27, IFIT1, IFITM2, IFITM3, IFRD1, IFT54, IGFBP2, IGFBP5, IGFBP7, IL17RB, IL2RG, IL3RA, IMMP1L, IMMP2L, INKA1, INPP1, INPP4B, IP6K2, IRAK2, ISG15, ITGA7, ITGAV, ITGB1, ITGB1BP2, ITIH5, ITM2A, ITM2C, ITPKB, ITPR3, JADE2, JAG1, JAM2, JCAD, JUND, KANTR, KAZN, KBTBD2, KCNC4, KCNE4, KCNIP3, KCNJ1, KCNJ12, KCNJ15, KCNJ16, KCNJ5, KCNK15, KCNK3, KCNMB2, KCNMB4, KCNN3, KDR, KHDRBS3, KHK, KIAA1549, KIF1C, KIF26A, KIF26B, KIZ, KLF2, KLHDC7A, KLHL29, KLHL5, KNG1, KNL1, KRT10, KRT19, KSR1, LAMB2, LAPTM4B, LCN2, LDB2, LDHA, LDHB, LDHD, LGALS1, LGALS3BP, LGI2, LGR5, LHFPL6, LIMA1, LINGO2, LIPG, LIX1, LLGL1, LMNTD1, LMO2, LMTK3, LNPEP, LOXL2, LOXL4, LPCAT2, LPIN2, LPL, LRPAP1, LRRFIP1, LRRK2, LSAMP, LSMEM1, LSS, LTBP1, LTF, LYNX1, MAB21L4, MACROD1, MAFA, MAFG, MAL2, MALT1, MAN2A2, MANF, MAOA, MAP1B, MARCKSL1, MARVELD3, MAST4, MAT2A, MCCC1, MCCD1, MCEE, MCM8, MCOLN1, MCTP1, MDH1, MEDAG, MEF2C, MEIS2, MELTF, METRN, MFAP2, MFSD6, MGP, MGST1, MGST3, MICOS10, MICOS13, MIF, MISP3, MKNK2, MLLT11, MLPH, MPC1, MPV17, MRPL12, MRPL13, MRPL15, MRPL16, MRPL23, MRPL24, MRPL33, MRPL36, MRPL41, MRPS18B, MRPS24, MRPS28, MRPS6, MSRB2, MT-ATP6, MT-ATP8, MT-CO1, MT-CO2, MT-CO3, MT-CYB, MT-ND1, MT-ND2, MT-ND3, MT-ND4, MT-ND4L, MT-ND5, MT-ND6, MT1E, MT1F, MT1G, MT1X, MT2A, MT3, MTCH1, MTMR7, MTOR, MTRF1, MTUS2, MUC1, MUC15, MVK, MXD4, MXRA5, MXRA7, MYH8, MYH9, MYL12A, MYO9A, MYT1, MZT2B, NAA38, NAAA, NADK2, NANOS1, NAPEPLD, NAPRT, NARF, NBEAL1, NDRG2, NDUFA1, NDUFA12, NDUFA13, NDUFA3, NDUFA7, NDUFA8, NDUFAB1, NDUFB1, NDUFB10, NDUFB11, NDUFB3, NDUFB4, NDUFB6, NDUFB7, NDUFB8, NDUFB9, NDUFC1, NDUFC2, NDUFS4, NDUFS5, NDUFS6, NDUFS7, NDUFS8, NDUFV1, NDUFV2, NDUFV3, NEB, NEDD4, NEFL, NEK10, NELL1, NES, NETO2, NEURL3, NFAT5, NFKBIA, NFKBID, NHERF2, NIPAL3, NLGN4Y, NLRP2, NME2, NNMT, NOL3, NOSTRIN, NOTCH3, NOTCH4, NOTUM, NOX4, NPAS2, NPC2, NPM1, NPR1, NQO2, NR1H4, NRGN, NRN1, NSA2, NT5C3A, NT5DC2, NTAN1, NTN4, NTNG1, NTRK2, NTS, NUAK1, NUDT16, NUDT18, NUDT4, NUDT8, NUP210, NUPR1, NUPR2, NWD1, NXN, NXPE2, NYAP1, NYNRIN, OBSL1, ODAD3, OGA, OGFOD1, OLFM1, OPLAH, OPTN, ORAI1, ORAI2, OST4, OSTF1, OSTM1, OTUB1, OTULINL, P4HA1, P4HTM, PACC1, PAIP2B, PAK2, PALLD, PALM2AKAP2, PALM3, PAM16, PANK2, PATJ, PAWR, PAX8, PBX4, PCBD1, PCBP2, PCBP3, PCDH17, PCDH7, PCDHB5, PCK1, PCNX1, PCSK1N, PCYT2, PDE1A, PDE2A, PDE4D, PDGFB, PDGFD, PDK3, PDLIM1, PDLIM4, PDXK, PDZD2, PDZK1, PECAM1, PF4V1, PFKFB3, PFKM, PFKP, PGAP1, PGAP4, PGGHG, PGM1, PGM5, PGPEP1, PHAX, PHB1, PHC2, PHF11, PHF13, PHGDH, PHLDA1, PHLDA2, PHLDB1, PHPT1, PIEZO1, PIK3AP1, PIK3C2B, PIK3R1, PIK3R3, PISD, PITHD1, PKN1, PKP3, PKP4, PLA2G4F, PLAU, PLEKHA1, PLEKHB2, PLEKHF1, PLEKHG4B, PLIN4, PLIN5, PLOD2, PLVAP, PLXNA4, PLXND1, PMEPA1, PMF1, PMM1, PNKD, PNMA8A, PNRC2, POFUT4, POLN, POLR2L, PON3, POPDC1, PPARG, PPARGC1A, PPDPF, PPFIBP1, PPIF, PPM1D, PPM1K, PPP1R16A, PPP1R36, PPP4R4, PRCP, PRDX2, PRDX3, PRDX5, PRDX6, PREX2, PRKAR2B, PRKN, PRLR, PRMT2IP, PROM1, PROM2, PROSER2, PROX1, PRR13, PRR15, PRR15L, PRR18, PRRG4, PRRX2, PRSS8, PRXL2C, PSAP, PSMB9, PTBP3, PTGDS, PTGER3, PTGES, PTGS1, PTH2R, PTMS, PTPA, PTPN4, PTPRB, PTPRF, PTPRM, PTPRT, PVALB, PVR, PWWP3A, PXDC1, PXK, PXMP2, PYGL, QKI, QPCT, QPRT, RAB15, RAB17, RAB18, RAB6B, RAB9A, RAMP2, RANBP3L, RANBP9, RAP1B, RAP1GAP, RAPGEF3, RAPGEF5, RARRES2, RASGEF1B, RASGRF2, RASGRP3, RASL11B, RASSF8, RBFOX3, RBM14, RBM39, RBP7, RBPMS2, RCAN2, RCC1, RCN2, RDH10, RDH11, RECQL5, REL, REPS2, RFTN1, RGCC, RGN, RGS12, RGS19, RGS3, RGS5, RGS6, RHOBTB3, RHOJ, RIGI, RILPL1, RIMBP2, RINL, RIPOR3, RNASE1, RNASEK, RNF128, RNF182, RNF212, RNF24, RNF6, RNPC3, ROBO4, RP1, RPL10, RPL11, RPL13, RPL14, RPL15, RPL19, RPL21, RPL23, RPL23A, RPL24, RPL26, RPL27A, RPL3, RPL31, RPL32, RPL34, RPL35, RPL35A, RPL36, RPL36A, RPL37, RPL37A, RPL38, RPL39, RPL41, RPL8, RPN1, RPS10, RPS14, RPS15A, RPS16, RPS18, RPS2, RPS21, RPS23, RPS25, RPS26, RPS27, RPS27A, RPS28, RPS29, RPS4X, RPS4Y1, RPS6, RPS8, RPUSD1, RRAD, RSPO3, RTN3, RTTN, RUNX1, S100A1, S100A11, S100A13, S100A14, S100A4, S1PR3, SAMD1, SAMD8, SASH1, SAT1, SCARA3, SCCPDH, SCD5, SCGB2A1, SCN1B, SDC1, SDC4, SDHB, SDSL, SEC14L1, SEL1L3, SELENOI, SELP, SEMA3G, SEMA4D, SEMA5B, SEMA6D, SEPHS2, SEPTIN11, SERGEF, SERPINA1, SERPINA10, SERPINA5, SERPINA6, SERPINB6, SERPINE2, SERPING1, SESN3, SESTD1, SGCG, SGK1, SH3BP2, SH3BP5, SH3GL1, SH3GL3, SHB, SHE, SHISA8, SHKBP1, SIM1, SIPA1, SKIL, SLC12A1, SLC14A1, SLC14A2, SLC15A1, SLC16A11, SLC16A12, SLC16A2, SLC16A7, SLC20A2, SLC22A2, SLC25A25, SLC25A3, SLC25A4, SLC25A5, SLC26A6, SLC26A7, SLC29A1, SLC29A4, SLC2A1, SLC2A4RG, SLC2A6, SLC2A9, SLC30A1, SLC35A3, SLC35E2B, SLC36A4, SLC38A1, SLC38A2, SLC3A1, SLC43A1, SLC45A4, SLC47A1, SLC47A2, SLC4A1, SLC4A11, SLC52A2, SLC5A3, SLC5A8, SLC67A2, SLC6A12, SLC6A6, SLC6A8, SLC6A9, SLC75A1, SLC7A6, SLC9A1, SLCO1A2, SLCO4A1, SLCO4C1, SLIT3, SLITRK4, SLPI, SMAGP, SMC4, SMIM22, SMIM24, SMIM5, SMIM8, SMOC2, SMPD3, SNAPC1, SNCAIP, SNTB2, SNU13, SOCS2, SOD3, SOHLH2, SOWAHC, SOX17, SOX18, SOX5, SP5, SPACA9, SPARC, SPATS2, SPATS2L, SPECC1, SPMIP5, SPMIP6, SPNS1, SPNS2, SPOCK1, SPP1, SPR, SPRY4, SPTBN1, SPX, SREBF1, SRGAP2, SRGAP2B, SRGAP2C, SRGN, SRSF1, SRSF2, SRSF3, SRSF5, SRSF6, SSR3, SSTR2, ST6GALNAC2, STARD13, STAT3, STK17A, STK26, STK32B, STK39, STOX2, STX3, STXBP6, SUCLG1, SULT1A1, SULT2B1, SULT4A1, SUMF2, SUSD1, SWAP70, SYBU, SYNE2, TACC1, TACC3, TACSTD2, TAGLN, TBC1D1, TBC1D16, TBC1D3D, TBX3, TCAIM, TCF15, TCF7L1, TCHH, TCIM, TDRD12, TDRD6, TECR, TENM4, TESC, TFAP2A, TFAP2C, TFCP2L1, TFF3, TGFB2, TGM2, THAP2, THAP3, THNSL2, THSD7A, THY1, TIFA, TIMP1, TIMP3, TIPARP, TJP2, TK1, TLCD3A, TLE1, TLR5, TM4SF1, TM4SF18, TMA7, TMCC3, TMED3, TMED5, TMEM130, TMEM132A, TMEM141, TMEM150A, TMEM177, TMEM178A, TMEM191B, TMEM204, TMEM205, TMEM238L, TMEM258, TMEM266, TMEM52B, TMEM53, TMEM54, TMEM61, TMEM68, TMEM8B, TMOD3, TMPRSS12, TMSB4X, TMT1A, TNFRSF12A, TNFRSF19, TNFRSF1B, TNNI1, TOM1, TOMM7, TP53I11, TP53I3, TPI1, TPM1, TPM2, TPM4, TPPP, TPT1, TRANK1, TRAPPC2L, TRAPPC5, TRIM22, TRIM47, TRNP1, TRO, TRPS1, TRPV4, TSC22D3, TSC22D4, TSPAN15, TSPAN17, TSPAN2, TSPAN7, TSTD1, TTC9, TTYH3, TUBB, TUBB2A, TUBB2B, TXN2, TXNIP, UACA, UBASH3B, UBC, UBE2T, UBL5, UBR4, UCP2, UGT8, UMOD, UNC13C, UPK3BL1, UQCR10, UQCR11, UQCRB, UQCRC2, UQCRH, UQCRQ, USP2, USP24, USP44, USP53, USP9Y, UTRN, UTY, VAMP5, VIM, VLDLR, VOPP1, VPS13C, VPS26B, VWCE, VWF, WEE1, WFDC1, WFS1, WHAMM, WLS, WNK4, WNT11, WNT7B, WWC3, XBP1, YPEL5, ZBTB16, ZBTB38, ZCCHC24, ZDHHC2, ZEB1, ZFP36L1, ZFYVE16, ZFYVE28, ZGPAT, ZMAT1, ZMAT3, ZNF208, ZNF275, ZNF281, ZNF366, ZNF385B, ZNF439, ZNF703, ZNF844, ZNF883, ZNF93, ZNG1B, ZNRF1, ZSWIM7

Column: jci-133-164486-s080.xlsx-PC-Principal_cells_PC_4168
Caption: Supplemental table 2
Genes (2127): AARD, AATF, ABCA3, ABCA6, ABCB1, ABCC3, ABCC4, ABCG1, ABHD17C, ABLIM1, ABRACL, ABTB2, ACADM, ACBD5, ACKR3, ACKR4, ACOT11, ACOX2, ACSM2A, ACSS1, ACTB, ACTG1, ACTN1, ADAM22, ADAMTS15, ADAMTS16, ADAMTS5, ADAMTS6, ADAMTSL3, ADCY9, ADD3, ADGRE5, ADGRF1, ADGRL2, ADH1C, ADIPOR1, ADIRF, ADNP2, ADRA2C, ADTRP, AFDN, AFG2A, AFMID, AGFG2, AGMAT, AGMO, AGO3, AGPAT2, AGRN, AHCYL1, AIDA, AIF1L, AIG1, AK3, AKAP19, AKAP9, AKR1B1, AKR1C1, AKR1C2, AKR1C3, ALB, ALDH18A1, ALDH1A3, ALDH1B1, ALDH1L1, ALDH4A1, ALDH6A1, ALDH8A1, ALDOB, ALKBH5, ALS2CL, AMFR, AMOTL1, AMOTL2, AMPD2, ANGPT2, ANGPTL4, ANK2, ANK3, ANKLE2, ANKRD13D, ANKRD36, ANKRD36B, ANKRD37, ANKS1B, ANO10, ANPEP, ANXA2, ANXA3, ANXA9, AOC1, AP1AR, AP1M2, APCDD1L, APH1A, APIP, APMAP, APOE, APOL1, APOL3, AQP3, AQP6, ARAP1, ARC, ARF6, ARFGEF1, ARG2, ARHGAP24, ARHGAP29, ARHGAP44, ARHGAP6, ARHGDIB, ARHGEF16, ARID1A, ARID3A, ARID5B, ARL17A, ARL17B, ARL4D, ARL6IP5, ARL6IP6, ARMC7, ARPC1B, ARPC2, ARPC5L, ARRDC1, ARRDC3, ASAP3, ASIC2, ASPA, ASPHD2, ASPNAT, ASS1, ATAD2, ATE1, ATF4, ATF7IP, ATG101, ATL3, ATP11C, ATP13A2, ATP13A3, ATP1A1, ATP1B1, ATP2A3, ATP2B4, ATP5F1A, ATP5MC2, ATP5ME, ATP5MF, ATP5MG, ATP5MJ, ATP5PB, ATP5PF, ATP5PO, ATP6AP2, ATP6V0A2, ATP6V0A4, ATP6V0D1, ATP6V1D, ATP6V1F, ATP7A, ATP8B2, ATXN1, AUTS2, AVIL, AVPI1, B3GALNT1, B3GALT4, B3GNT3, B3GNT9, B4GALNT2, B4GALNT3, BACH1, BAG1, BAIAP2, BAIAP2L1, BAMBI, BANF1, BAZ1A, BAZ1B, BBLN, BCAP29, BCAR3, BCAS3, BCL2L1, BCL6, BCL7A, BCL9, BDP1, BEND7, BEX2, BEX3, BHMT2, BICC1, BICD1, BLACAT1, BLOC1S5, BLOC1S6, BLTP1, BMP4, BMPR1A, BNIP3L, BNIPL, BOC, BOD1L1, BPGM, BRD10, BRD3OS, BRD7, BRINP1, BRPF1, BST2, BTG1, BTG3, BTN2A1, BTN2A2, C11orf16, C11orf52, C12orf57, C17orf100, C19orf12, C19orf33, C1D, C1GALT1, C1QBP, C1QL4, C1orf115, C1orf116, C1orf210, C1orf56, C2CD2, C2CD2L, C4orf54, C6orf132, C6orf62, C8orf76, C9orf50, C9orf78, CA12, CA5B, CAB39, CAB39L, CABCOCO1, CABP4, CACNA2D1, CADM1, CADM2, CALCA, CALD1, CALM1, CALM2, CAMK2N1, CAMTA2, CAPG, CAPN15, CAPN2, CAPN6, CAPN8, CAPS, CAPZB, CARD10, CARD6, CARD9, CARHSP1, CAT, CAV2, CAVIN3, CBX6, CC2D2A, CCDC107, CCDC144A, CCDC18, CCDC181, CCDC198, CCDC47, CCDC74B, CCDC8, CCDC88C, CCL2, CCM2, CCN3, CCNB1IP1, CCND1, CCNO, CCPG1, CCSER1, CCT5, CD151, CD164, CD24, CD58, CD63, CD74, CD82, CD9, CD99, CDA, CDADC1, CDC25B, CDC42EP5, CDC42SE1, CDCP1, CDH3, CDH4, CDIP1, CDIPT, CDK18, CDK2AP1, CDK5RAP2, CDK6, CDKN1B, CDKN2D, CDO1, CDYL2, CEBPD, CELSR2, CEMIP2, CENPC, CENPV, CEP131, CEP295, CEP350, CEP41, CERS4, CERT1, CFAP69, CFB, CFD, CGN, CGNL1, CGRRF1, CHCHD10, CHCHD3, CHD9, CHDH, CHL1, CHST10, CHST11, CHST12, CHST15, CHST2, CHST6, CHST9, CINP, CIRBP, CISH, CITED2, CITED4, CKB, CKS2, CLBA1, CLCN4, CLCN5, CLCN7, CLCNKB, CLDN1, CLDN10, CLDN19, CLDN4, CLDND2, CLIC1, CLIC3, CLINT1, CLIP1, CLIP2, CLN3, CLN5, CLPTM1L, CLSTN2, CLU, CMBL, CMTM7, CMYA5, CNBP, CNGA1, CNKSR3, CNNM1, CNOT12, CNPY3, CNTN3, CNTN5, CNTNAP3B, CNTRL, COA3, COASY, COBL, COL11A1, COL12A1, COL14A1, COL16A1, COL18A1, COL26A1, COL4A1, COL4A2, COL4A3, COL4A4, COL6A1, COL9A2, COPS4, COPZ2, COQ8A, COX16, COX17, COX20, COX7A1, COX7B, COX8A, COXFA4, CPE, CPEB2, CPLX1, CPNE7, CPVL, CRABP2, CRCP, CREG1, CRIM1, CRIP1, CRYAB, CRYBB2, CRYBG3, CSNK1A1, CSNK2A2, CSNK2B, CSRP2, CTDSP2, CTDSPL, CTIF, CTNNB1, CTSA, CTSC, CTSD, CTSF, CTSH, CTSS, CTSZ, CTXN1, CWF19L2, CWH43, CXXC5, CXorf38, CYBRD1, CYCS, CYFIP2, CYP27A1, CYP39A1, CYP4F11, CYP4V2, CYS1, CYSLTR2, CYYR1, DAB2, DAP, DAPK1, DAPK2, DAZAP2, DCAF4L1, DCAF7, DCDC2, DCN, DCP2, DCTN2, DDC, DDIT4, DDIT4L, DDR1, DDR2, DDRGK1, DDX3Y, DDX43, DDX46, DDX5, DDX52, DEAF1, DECR1, DEFB1, DEMA1, DENND5B, DEPTOR, DES, DHCR24, DHRS7, DHX16, DIAPH1, DIPK1A, DIPK1B, DLG2, DMGDH, DNAAF9, DNAJB6, DNAJC1, DNAJC3, DNASE2, DNMT1, DNPH1, DOCK8, DOLK, DPY19L2, DPYSL2, DRAM1, DRC3, DSG2, DSP, DST, DTNB, DTX4, DUSP1, DUSP15, DUSP2, DUSP6, DUSP9, DYNC1H1, DYNC1LI2, DYNC2I1, DYNLL1, DYNLL2, EBPL, ECH1, ECHS1, ECT2, EDNRB, EEA1, EEF1D, EFCAB5, EFEMP2, EFHD1, EFNA5, EFR3A, EFR3B, EFS, EGF, EGFR, EGLN3, EGR1, EHF, EHHADH, EHMT1, EID2, EIF1, EIF1AX, EIF1AY, EIF1B, EIF2AK4, EIF2S2, EIF2S3, EIF3C, EIF4G3, EIF6, ELF3, ELF5, ELMO3, ELOVL1, ELP5, EMC6, EMD, EML4, EMP2, EMX1, EMX2, ENAM, ENC1, ENO1, ENO3, ENPP4, ENPP5, ENTPD8, EOGT, EPB41L1, EPB41L2, EPB41L3, EPCAM, EPHA2, EPHA6, EPHX1, EPHX2, EPS8L1, EPS8L2, EQTN, ERAP2, ERBB4, ERCC5, ERI1, ERLEC1, ERLN, ERO1A, ERVMER34-1, ESAM, ESD, ESR2, ESYT1, ESYT2, ETF1, ETS2, EVA1A, EVA1B, EVA1C, EVC, EVC2, EXOC4, EYA3, EYA4, F2R, F2RL1, FABP1, FABP3, FADS1, FAF2, FAH, FAM110B, FAM124A, FAM149A, FAM162A, FAM167B, FAM171A1, FAM171B, FAM181B, FAM20A, FAM234A, FAM241A, FAM3A, FAM3C, FAM50A, FAM89B, FAN1, FANCC, FARP1, FAT1, FAT2, FAT3, FAT4, FBLN1, FBP1, FBXL16, FBXL3, FBXL4, FBXO25, FCGBP, FCGRT, FCHO2, FDFT1, FDPS, FECH, FER, FGD3, FGF12, FGF2, FGF9, FGFR1, FGFR2, FGFR3, FGL2, FHL1, FHL2, FHOD1, FHOD3, FKBP11, FLNA, FLRT1, FLRT3, FLVCR1, FMN1, FMNL2, FMNL3, FMO5, FMOD, FNDC1, FNDC10, FOLH1, FOLR3, FOS, FOSB, FOXA3, FOXO1, FOXO3, FOXP1, FOXRED2, FRAS1, FRY, FSTL4, FTH1, FTL, FUCA1, FUT2, FUT8, FXYD2, FXYD4, FYB2, FZD1, GAB1, GABBR1, GABRE, GADD45A, GAL3ST1, GAL3ST3, GALC, GALM, GALNT18, GALNT2, GALNT3, GALNT9, GAREM1, GARRE1, GAS1, GATA2, GATD3, GATM, GBP2, GBP4, GCC2, GCGR, GCHFR, GCNA, GCNT3, GCNT4, GFM1, GHR, GIGYF2, GIPC2, GIPR, GJA4, GJA8, GJB1, GJB3, GLDC, GLRX, GLUL, GLYAT, GLYATL1, GMNN, GMPR, GNS, GOLGA8A, GOLGA8B, GOLGB1, GOLIM4, GOLM1, GOLT1B, GOT1, GPAA1, GPBP1, GPC1, GPC3, GPCPD1, GPER1, GPI, GPR146, GPR155, GPR160, GPR27, GPRC5B, GPSM1, GPT2, GPX2, GPX8, GRAMD2B, GRB14, GRB7, GREB1L, GREM1, GRIN2B, GRM3, GRN, GRP, GSDMD, GSN, GSPT1, GSTK1, GTF2H2, GTF2H5, GUCY1A1, GUCY1B1, GXYLT1, H1-0, H1-10, H1-2, H2AC6, H2AZ1, H3-3B, HACD3, HACD4, HACL1, HADHB, HAGH, HAUS1, HDAC1, HDIP1, HEG1, HERC2, HERPUD1, HES1, HGD, HIF1A, HIP1, HIP1R, HIPK2, HK1, HLA-A, HLA-B, HLA-C, HLA-DMA, HLA-DMB, HLA-DPA1, HLA-DQB1, HLA-DRA, HLA-DRB1, HLA-E, HLF, HMGA1, HMGB2, HMGCS2, HMGN2, HMGN3, HNF4A, HNRNPAB, HNRNPDL, HNRNPH1, HNRNPR, HOGA1, HOOK2, HOOK3, HOXA10, HOXA5, HOXA7, HOXA9, HOXB1, HOXB6, HOXC4, HOXD8, HOXD9, HPF1, HPGD, HPN, HPS4, HS3ST1, HS3ST3B1, HS6ST1, HSBP1, HSD17B11, HSD17B8, HSH2D, HSPA1B, HSPA2, HSPA5, HSPA8, HSPE1, HTATIP2, HTATSF1, HUNK, HVCN1, HYAL1, IARS2, ICOSLG, ID1, ID2, ID3, ID4, IDH2, IDNK, IER2, IER3IP1, IFI27L1, IFI27L2, IFI44L, IFITM1, IFITM2, IFITM3, IFNAR1, IFNAR2, IFRD1, IGDCC3, IGFBP2, IGFBP5, IGFBP7, IL10RB, IL17RD, IL18R1, IMMP1L, IMPA2, INAVA, INPP5J, INSIG2, IP6K2, IQCK, IQGAP2, IQUB, IRAK1BP1, IRF1, IRF2BP2, IRF3, IRX6, ISG15, ISYNA1, ITGA10, ITGAV, ITGB1, ITGB5, ITLN1, ITLN2, ITM2A, ITM2B, ITPR2, ITPRID2, ITSN2, IVNS1ABP, JADE1, JAG1, JAM3, JCAD, JDP2, JKAMP, JPT1, JUN, JUNB, JUND, KANSL1L, KCNE3, KCNG1, KCNJ1, KCNJ10, KCNJ13, KCNJ15, KCNJ16, KCNJ2, KCNJ3, KCNK13, KCNK3, KCNK5, KCNMA1, KCNMB4, KCNS3, KCP, KCTD1, KCTD12, KCTD3, KCTD9, KDELR1, KDM1A, KDM5B, KIDINS220, KIF13B, KIF21A, KIF22, KIF23, KIF26A, KIF26B, KIF5A, KIF5B, KIFAP3, KIFC2, KLB, KLF13, KLF3, KLF5, KLF9, KLHDC10, KLHDC7A, KLHL14, KLHL5, KLK10, KLRG2, KMT2C, KNG1, KRT19, KRTCAP3, KTN1, L2HGDH, LAD1, LAGE3, LAMB2, LAPTM4A, LARGE2, LARP6, LCK, LCMT1, LDAF1, LDHA, LDLRAD4, LEMD2, LGALS1, LGALS3, LGALSL, LGI2, LIAT1, LIMA1, LIPC, LIPH, LITAF, LLGL1, LMCD1, LMO3, LMO4, LMO7, LMTK2, LONRF2, LOXL2, LOXL4, LPCAT2, LPCAT3, LPIN1, LPIN2, LRBA, LRCH4, LRFN4, LRP1, LRP10, LRP3, LRP5, LRP8, LRRC3, LRRC34, LRRC4B, LRRC59, LRRFIP2, LRRIQ1, LRRK1, LRWD1, LTBP3, LTBP4, LY75, LYAR, LYPD6B, LYRM2, M6PR, MACC1, MACF1, MACO1, MACROD1, MAFG, MAFK, MAGED2, MAL, MAL2, MALT1, MAML2, MAN1A1, MAN1C1, MAN2A2, MAN2B2, MANBAL, MANSC1, MAP2K1, MAP3K10, MAP3K13, MAP3K21, MAP3K3, MAPDA, MAPK10, MAPKAPK3, MARCHF2, MARCKS, MARCKSL1, MARK1, MARK3, MARVELD3, MAST4, MAT1A, MAT2A, MBD2, MBD4, MBD6, MBOAT1, MBOAT2, MBP, MCF2L, MCF2L2, MCFD2, MCPH1, MDFIC, MDGA1, MDN1, ME1, MECOM, MEDAG, MEF2A, MEGF9, MELTF, MESD, MET, METAP2, METRN, METRNL, METTL9, MFHAS1, MGAT4B, MGLL, MGP, MGST1, MGST3, MIA2, MIA3, MIB1, MICOS10, MIF, MIF4GD, MIGA1, MIMS1, MINDY2, MIS18BP1, MISP3, MLLT1, MLLT3, MLX, MMAB, MMP7, MOB3B, MOG, MON2, MORC3, MORN4, MPC1, MPC2, MPHOSPH8, MPP7, MRAP2, MRPL22, MRPL33, MRPS6, MSH6, MT-ND2, MT-ND4L, MT-ND5, MT-ND6, MT1E, MT1F, MT1G, MT1H, MT1X, MT2A, MT3, MTCH1, MTDH, MTFR1L, MTIF2, MTMR10, MTPAP, MTUS1, MUC1, MUC19, MUC20, MXI1, MXRA5, MXRA7, MYDGF, MYH10, MYO1B, MYOF, MYOM1, MYORG, MYRF, MYRFL, N4BP2L2, NAA38, NAAA, NADK2, NAPEPLD, NAPRT, NASP, NBAS, NBL1, NBPF9, NCAPD3, NCEH1, NCS1, NDNF, NDRG1, NDRG2, NDUFA1, NDUFA5, NDUFA9, NDUFB1, NDUFB11, NDUFB2, NDUFC2, NDUFV2, NECTIN1, NECTIN3, NEDD4L, NEFL, NEIL1, NEURL3, NEXMIF, NFAT5, NFIC, NFKBIA, NFKBID, NFKBIL1, NHERF2, NICOL1, NID2, NIPAL1, NIPAL3, NMB, NME3, NMT1, NOL7, NOP14, NOP53, NOTCH1, NOX4, NPAS2, NPC2, NPDC1, NPEPPS, NPFF, NPNT, NPR1, NPR3, NPTXR, NR1D1, NR1H4, NR3C2, NR4A2, NR4A3, NRBF2, NRDC, NREP, NSD3, NT5C3A, NT5DC2, NTN4, NTS, NUB1, NUCKS1, NUDT16, NUDT21, NUDT3, NUP50, NUP93, NUPR1, NUS1, NXPE4, NYAP1, OAS1, OAS2, OAT, OBSCN, OBSL1, ODAD3, ODAM, ODF2L, OGDHL, OGFR, OLFM2, OLFML3, OPHN1, OPLAH, OPTN, ORAI2, ORMDL3, OS9, OSBPL3, OSMR, OSTM1, OTUD1, OTULINL, P3H3, P4HA1, P4HA2, PABPC1, PABPC4, PABPC4L, PACC1, PACRG, PACSIN2, PACSIN3, PAG1, PAK2, PAK4, PALLD, PALM2AKAP2, PALM3, PANK2, PAPPA, PAPSS2, PAQR8, PARD3B, PARK7, PARM1, PARP14, PARP4, PARP6, PATJ, PAX2, PAX8, PBLD, PBX1, PBX4, PC, PCBP1, PCBP2, PCBP3, PCBP4, PCDH11Y, PCDH17, PCDH9, PCDHA12, PCLO, PCNX2, PCSK1N, PCSK7, PDE1B, PDE3A, PDE3B, PDE4D, PDE4DIP, PDE6G, PDE9A, PDGFA, PDGFRL, PDIA3, PDK1, PDK4, PDLIM4, PDZK1IP1, PDZRN3, PEBP1, PECAM1, PEDS1, PEG10, PELI2, PER1, PEX1, PFKFB3, PFKP, PGCKA1, PGGHG, PGK1, PGP, PHACTR1, PHAX, PHF13, PHF6, PHLDA1, PHLDA2, PHLDA3, PICALM, PIEZO1, PIGB, PIGF, PIGH, PIGQ, PIGR, PIK3C2B, PIK3C2G, PIK3IP1, PIK3R1, PIK3R2, PIK3R3, PIM3, PISD, PITPNM2, PJA1, PKD2, PKP3, PLA1A, PLA2G15, PLA2G4A, PLAGL1, PLAU, PLCB2, PLCD1, PLCG2, PLCL1, PLCL2, PLEC, PLEKHA1, PLEKHA4, PLEKHA6, PLEKHB2, PLEKHD1, PLEKHF1, PLEKHH1, PLEKHH3, PLEKHN1, PLIN5, PLOD2, PLPP4, PLPP5, PLS3, PLSCR2, PLXNA4, PLXNB2, PLXND1, PMM1, PNLDC1, PNMA1, PNMA8A, PNN, PNP, PNPLA6, PNRC2, POFUT4, POLA2, POLM, POLR1D, POLR2A, POPDC2, POR, POU2AF2, POU2F3, PPARG, PPARGC1A, PPFIA3, PPFIBP1, PPIB, PPIC, PPIF, PPL, PPM1D, PPM1G, PPM1M, PPP1R10, PPP1R14C, PPP1R15A, PPP1R36, PPP1R9A, PPP2R3A, PPP4R1, PRDM5, PRDX1, PRDX3, PRDX4, PRDX6, PRKAB1, PRKAR1B, PRKDC, PRKN, PRNP, PRODH2, PROM2, PRPF38B, PRPS2, PRR13, PRR15, PRR15L, PRR35, PRR5, PRRC2C, PRRG1, PRRG4, PRSS23, PRSS8, PRTFDC1, PRTG, PRUNE1, PRXL2A, PSAT1, PSD3, PSD4, PSENEN, PSMA1, PSMA2, PSMB10, PSMB3, PSMB6, PSMB9, PSME1, PTBP3, PTGER3, PTGES, PTGFR, PTGR1, PTGR2, PTGS1, PTH1R, PTP4A2, PTTG1IP, PVALB, PWWP3A, PXMP4, PXYLP1, PYGL, PYROXD2, QPCT, QSOX1, RAB11FIP5, RAB13, RAB15, RAB17, RAB1B, RAB27A, RAB38, RAB5IF, RAB9A, RABAC1, RAD17, RAD50, RAF1, RALGAPA1, RALYL, RANBP3L, RANBP9, RAP1B, RAP1GAP2, RASSF5, RASSF6, RASSF7, RASSF8, RB1, RBFA, RBM3, RBM33, RBM47, RBM48, RBP5, RCAN1, RCN2, RDH10, RDH11, RDH13, REC8, REEP3, REEP4, REL, REPS2, RER1, RERG, RESF1, RETREG1, RFC1, RFLNB, RGCC, RGN, RGS19, RGS5, RHBDD3, RHBDL2, RHEX, RHOB, RHOJ, RHPN2, RIDA, RIN2, RIPOR3, RMC1, RNF10, RNF14, RNF152, RNF213, RNF24, RNF5, RORA, RORC, RPA1, RPAP1, RPL10, RPL11, RPL12, RPL13A, RPL15, RPL21, RPL22, RPL22L1, RPL23, RPL24, RPL27, RPL27A, RPL32, RPL34, RPL35A, RPL36A, RPL37A, RPL38, RPL39, RPL4, RPL41, RPL6, RPL7, RPL9, RPP21, RPS11, RPS14, RPS17, RPS20, RPS23, RPS24, RPS26, RPS28, RPS29, RPS3, RPS3A, RPS4X, RPS4Y1, RRAD, RRAGD, RRAS, RRBP1, RREB1, RSRP1, RTL5, RTN3, RTP4, RUFY2, RXRA, S100A1, S100A10, S100A11, S100A13, S100A14, S100A2, SALL1, SAMD11, SAMD4A, SAMTOR, SANBR, SAPCD2, SASH1, SAT1, SBSPON, SCARA3, SCCPDH, SCD5, SCML1, SCN3B, SCPEP1, SCX, SDC4, SDHA, SEC11C, SEC61G, SEC62, SELENBP1, SELENOS, SELENOT, SEMA3B, SEMA4B, SEMA4D, SEPHS2, SEPTIN11, SEPTIN7, SERINC1, SERINC2, SERINC3, SERINC5, SERPINA5, SERTAD3, SERTAD4, SESN3, SETD3, SETD7, SF3B1, SFT2D2, SGCZ, SGMS1, SGPL1, SGSM1, SH2D4A, SH3BP2, SH3BP5, SH3GL1, SH3GLB2, SH3TC1, SHB, SHTN1, SIL1, SIPA1, SIRAL2, SIX5, SKAP1, SKAP2, SKIL, SLC12A1, SLC12A7, SLC14A2, SLC15A1, SLC16A11, SLC16A2, SLC16A3, SLC16A4, SLC16A5, SLC17A5, SLC19A2, SLC20A1, SLC22A15, SLC22A17, SLC22A2, SLC22A23, SLC25A23, SLC25A24, SLC25A29, SLC25A30, SLC25A37, SLC25A48, SLC2A1, SLC2A6, SLC33A1, SLC35A3, SLC35B1, SLC35B3, SLC35B4, SLC37A1, SLC38A2, SLC39A1, SLC39A10, SLC39A11, SLC39A6, SLC39A7, SLC3A1, SLC41A2, SLC44A1, SLC44A3, SLC44A4, SLC45A4, SLC46A1, SLC47A1, SLC49A4, SLC4A11, SLC4A4, SLC4A7, SLC52A3, SLC5A3, SLC60A1, SLC66A3, SLC67A2, SLC6A12, SLC6A13, SLC6A8, SLC75A1, SLC7A2, SLC7A6, SLC9A6, SLCO1A2, SLCO2A1, SLCO3A1, SLCO4A1, SLCO4C1, SLPI, SLTM, SMAD1, SMAD7, SMAP1, SMARCA1, SMC4, SMG1, SMIM10, SMIM24, SMKR1, SMOC2, SMTNL2, SNAPC1, SNORC, SNRPB2, SNRPN, SNTA1, SNTB1, SNTB2, SNX27, SNX29, SOCS1, SOCS2, SOD1, SORBS3, SORD, SORT1, SOSTDC1, SOWAHD, SOX13, SOX4, SOX5, SP100, SP140L, SP4, SPATA22, SPCS1, SPECC1, SPECC1L, SPEF2, SPESP1, SPIDR, SPINK4, SPIRE1, SPIRE2, SPMIP5, SPMIP6, SPNS1, SPP1, SPPL2A, SPPL3, SPRY1, SPRY4, SPTAN1, SPTBN1, SPTLC1, SPTLC2, SRCIN1, SRD5A3, SREBF1, SREK1, SREK1IP1, SRGAP3, SRGN, SRM, SRPRB, SRSF10, SRSF3, SRSF5, SRSF6, SSBP2, SSBP3, SST, SSTR2, ST13, ST14, ST3GAL4, ST3GAL5, ST6GAL1, ST6GALNAC6, STAC, STC1, STIM2, STK17A, STK24, STK26, STK38, STOM, STON2, STRN, STT3B, STX12, STX2, STXBP6, STYK1, SUB1, SUCO, SUGT1, SULT1A1, SUMO1, SUN2, SUSD1, SVIL, SYBU, SYCE1L, SYK, SYNE2, SYNGR2, SYNJ2, SYNJ2BP, SYNPO, SYNRG, SYS1, TAB2, TACC1, TACC2, TACC3, TACSTD2, TAP1, TAPT1, TAX1BP1, TBC1D1, TBC1D7, TBCA, TBCEL, TBL1X, TBL1XR1, TBX19, TBX3, TCAIM, TCEA3, TCEAL2, TCF25, TCF7L2, TCHH, TCTA, TDRD12, TDRD6, TEAD1, TEKT2, TES, TEX2, TFAP2B, TFAP2C, TFCP2L1, TFF1, TFF2, TFF3, TFPI, TFPI2, TFRC, TGFB1, TGFBR1, TGFBR2, TGFBR3, TGM2, TGS1, THEM4, THNSL2, THRA, THSD7A, THY1, TIFA, TIMP2, TIMP3, TINAGL1, TK1, TLCD3A, TLCD5, TLE3, TLE6, TLN2, TLR5, TM7SF3, TM9SF3, TMBIM1, TMC4, TMCC3, TMCO4, TMED10, TMED5, TMEM125, TMEM131, TMEM132A, TMEM139, TMEM144, TMEM150C, TMEM158, TMEM165, TMEM17, TMEM176A, TMEM176B, TMEM181, TMEM184C, TMEM192, TMEM205, TMEM229B, TMEM231, TMEM238L, TMEM243, TMEM258, TMEM259, TMEM273, TMEM38B, TMEM41B, TMEM50A, TMEM59, TMEM61, TMEM62, TMEM64, TMEM68, TMEM80, TMEM87A, TMEM87B, TMEM98, TMF1, TMOD3, TMPRSS3, TMT1B, TMTC2, TMUB1, TMUB2, TMX1, TNFRSF11B, TNFRSF1A, TNFSF10, TNIP2, TNNC1, TNRC6C, TNS4, TOP1MT, TOR4A, TP53I11, TPBG, TPCN1, TPD52, TPD52L1, TPM1, TPM4, TPT1, TRAF3IP2, TRAK1, TRAPPC10, TRIB1, TRIM2, TRIM38, TRIM47, TRIM5, TRIM73, TRIP10, TRMT44, TRMT9B, TRNP1, TRPM3, TRPS1, TRPV4, TSC22D1, TSC22D3, TSC22D4, TSGA10, TSLIG2, TSPAN1, TSPAN12, TSPAN13, TSPAN18, TSPAN5, TSPO, TSPYL1, TTC22, TTF2, TTYH3, TUBA1C, TUBB, TUFM, TXNDC12, TXNIP, TYW1, UAP1L1, UBAC2, UBASH3B, UBE3D, UBR4, UBTD1, UBXN10, UBXN4, UCHL1, UCP2, UFC1, UFL1, UFM1, UGT2B11, UGT2B7, UGT3A1, UNC13C, UNC50, UPK3BL1, UQCC5, UQCRB, UQCRH, USP11, USP15, USP19, USP34, USP43, USP53, USP9Y, UTP18, UTRN, VAMP2, VANGL2, VASP, VAT1, VDR, VEPH1, VIM, VPS13A, VPS13C, VPS25, VPS26B, VPS28, VPS53, VRK2, VSIG10, VSIG10L, WASHC1, WDR41, WDR75, WDR82, WEE1, WFDC2, WFS1, WHAMM, WIZ, WNK1, WNK4, WNT11, WNT5A, WNT9B, WSB1, WWC1, WWTR1, XG, XPA, YBX1, YES1, YPEL2, YWHAH, ZBTB1, ZBTB38, ZDHHC16, ZDHHC2, ZDHHC3, ZDHHC9, ZFAND2B, ZFHX4, ZFP36L1, ZFP36L2, ZFR, ZFTRAF1, ZFYVE16, ZHX3, ZMAT3, ZMPSTE24, ZMYND11, ZNF106, ZNF107, ZNF124, ZNF138, ZNF141, ZNF217, ZNF304, ZNF316, ZNF318, ZNF326, ZNF331, ZNF396, ZNF423, ZNF426, ZNF433, ZNF44, ZNF503, ZNF519, ZNF549, ZNF556, ZNF615, ZNF618, ZNF670, ZNF680, ZNF69, ZNF772, ZNF800, ZNF836, ZNF844, ZNF846, ZNF853, ZNF91, ZNG1E, ZNRF1, ZNRF3

Column: jci-133-164486-s082.xlsx-IC_down-Unnamed_7
Caption: Supplemental table 4
Genes (44): APOE, AVPR1A, CASR, COL6A2, CRIPTO, CXCL12, CYS1, DEFB1, DST, DUSP9, EGF, EGR1, ERBB4, FABP3, FGF9, FGFR3, FOS, FXYD2, GPC3, GPX3, IGFBP3, KCNJ6, KCNMA1, KNG1, LPL, MT2A, NCALD, NDRG1, NEFL, NTRK2, NUDT16, PDGFA, PLAU, PLXNA2, PTGER3, RRAGD, SCD5, SFRP1, SLC22A2, SLC8A1, SLIT2, SOX4, SPP1, TUBB2B
